Source: Rummagene, which extracts columns of genes from supplementary tables. Genes are given as human symbols even where the study used another organism, and not in the table's order.

Genes (339): ABI3BP ACER3 ACTR2 ADGRB1 AEBP2 AIMP1 AKAP9 AP3B2 APLP2 AREL1 ARHGAP33 ARRB1 ASB15 ATP5F1D ATP5MC1 ATP5MC3 ATP5PF ATP5PO ATP6AP2 ATP6V0A2 B3GALT2 BACE2 BMAL2 BMP1 CALU CASP3 CBX3 CCDC180 CCK CCSAP CD151 CD80 CDH2 CDYL2 CEP95 CHMP4B CHN1 CHSY1 CLMN CLN6 CMAS CMPK1 CMYA5 CNTN5 COL18A1 COPG2 CORIN COX5B COX7A2 CPD CPM CRYBG1 CSNK1G3 CTSD CYB561A3 CYTIP DACH1 DBF4 DBI DCAF5 DCTN5 DDHD1 DEGS1 DES DESI1 DNAAF10 DNAJB14 DNAJB9 DNTTIP1 DOCK3 DPCD DPP3 DRAM2 DUSP3 DZIP3 E2F3 EDEM3 EFCAB5 EFEMP1 EIF4A1 EIF4G3 EMC3 ENAH ENTPD6 EPB41L4B ETS1 FANCL FANCM FBXL13 FBXL17 FBXO34 FCF1 FCHSD1 FER1L6 FGF13 FGFRL1 FHIP2A FKBP2 FLVCR1 FNDC1 FREM2 FRMD6 FSTL3 FZD3 FZD6 GABRA4 GALNT1 GARS1 GHITM GNAO1 GNG10 GPI GRB14 GRSF1 GSE1 GTF2A1 GULP1 HEATR4 HERC1 HERPUD2 HNRNPLL HOOK2 HSBP1 HSPB6 HYAL2 ICAM2 IL10RA ILRUN INSYN2A ITGA10 ITGB6 KCNA4 KLHL2 KLHL36 LEPROTL1 LIMK1 LIN54 LNP1 LNX2 LRBA LSS LYNX1 MAGT1 MAK16 MANF MAP2K3 MAP3K7 MAP3K8 MCAM MDM2 MIDN MLLT10 MMP16 MMP23B MRPL4 MRPL57 MRS2 MRTFA MSI1 MSI2 MTERF3 MYCBP2 MYL12A NAA16 NAA35 NAALAD2 NDFIP2 NDRG4 NDUFA2 NDUFB4 NFKBIB NNT NOCT NPM1 NR6A1 NRIP1 NUP42 OPA1 OSMR OSTC P4HB PARP4 PATJ PAXBP1 PBX3 PDE1A PDE3A PDE4D PDIA3 PDZD8 PEX7 PFKP PHC3 PHF19 PHLPP1 PIPOX PKD1 PKNOX1 PLAAT3 PLEKHA2 PLEKHA8 PPIB PPIL3 PPTC7 PREP PRIMPOL PSMD8 PTBP3 PTGFRN PTPN18 PTPN4 PTPRG PTPRK RAB5A RABGAP1 RAN RB1CC1 RBM18 RBM28 RFC5 RNF13 RNF207 RNF41 RPF2 RPL10 RPL15 RPL3 RPLP0 RPP30 RPS15 RPS5 RPSA RRAS RUBCN SAR1A SDCBP SEC23B SEC23IP SEL1L SELENOH SELENOS SEPSECS SEPTIN2 SEPTIN9 SH3KBP1 SLC1A4 SLC25A13 SLC25A24 SLC25A3 SLC25A6 SLC2A4 SLC30A7 SLC35A1 SLC35F1 SLC39A6 SLC44A2 SLCO3A1 SMAD9 SMCO1 SNRNP35 SNX24 SOCS4 SOD1 SOX10 SOX6 SPAST SPATA6L SPECC1 SPPL2A SPRY1 SRP72 SRPRA SSBP2 SSR2 SSR3 ST6GALNAC4 STAR STK26 STX11 STXBP1 SUGCT SYT14 TACR2 TAF10 TBL1XR1 TCEA1 TCF7L2 TFG THSD4 TM9SF2 TM9SF3 TMCO1 TMED4 TMED7 TMED9 TMEM39A TMEM41B TMEM64 TMX2 TMX3 TNNT1 TOR1AIP2 TRAM1 TRMT1L TRMT6 TRNT1 TRPC4AP TRPM6 TSPAN3 TTI2 TUBGCP4 TVP23A UBE2D2 UBR1 UFM1 UGGT1 URB2 VDAC2 VMA22 VMP1 VPS26C VTI1B WDCP WDR44 WDR47 WNK3 WSB2 WWP1 XBP1 XPO6 ZBTB20 ZDHHC5 ZFP36L1 ZMAT3 ZNF250 ZNF473 ZNF521 ZNF565 ZNF800
Column: mmc2.xls-Supplemental_Table_5-Gene

Genes (324): ABCA8 ABCA9 ACTN1 ADAM22 ADAMTS5 ADAMTS6 ADGRL2 AEBP1 AFAP1 AGMO AGT AGTR1 AKAP7 AKAP8L ALDH2 AMPD3 ANKRD44 ANTKMT AP3M2 AP5B1 ARHGAP10 ARHGAP12 ARHGAP24 ARHGEF10L ARHGEF26 ARL6IP5 ARPC1B ARPC3 ASB3 ASIC2 ASPH ASPN ATF1 ATG7 ATP6AP2 BCAP31 BCL2L12 BLTP3B BLVRA BMPER BNC2 BYSL CACNA1G CARMIL1 CDIPT CDK6 CDK8 CDKL1 CHRAC1 CHRD CHST7 CILP CLPX CMKLR1 CNGA1 CNPPD1 COL12A1 COL13A1 COL15A1 COL1A1 COL8A1 COX4I1 CPPED1 CPXM2 CREB3 CTNNB1 CTSH CUBN CYP7B1 CYRIA DDI1 DDRGK1 DIS3L2 DOCK10 DPCD DPY19L3 DSCC1 DTWD1 DUSP10 EDA EDNRA EED EFCC1 EIF4E3 ELMOD1 EMP3 ENOX1 ENPEP ENPP2 EPHA7 EPHB1 ERBB2 ERC2 ERP44 EXT1 F2R F2RL2 FADS2 FAM193A FBLIM1 FBLN1 FBXL6 FMOD FNDC5 FRMD3 FRMD4A FYCO1 FYN FZD2 GALNT18 GFRA1 GRN HDAC4 HES6 HEYL HGF HMCN2 HOMER1 HPGD HS3ST3B1 HTR7 IGDCC4 INO80D INSYN1 ITGA9 ITGB3 JADE1 KANK3 KAT2B KCNK12 KCTD3 KLHL13 KLHL23 KLHL29 KRTCAP2 LAMC1 LARGE1 LDLRAD4 LEO1 LEPR LIFR LIMS2 LOXL1 LRP6 LSAMP LTBP2 LTBP3 LUM LZTS1 MBP MCOLN2 MDFIC MED20 MED30 MEOX1 MFRP MFSD6 MKNK1 MMP11 MRPL16 MRPL43 MRPS25 MTARC2 MTHFD2L MTUS2 MYL12A MYO1D MYO1E NAALADL2 NBEA NCOA7 NDNF NEDD4 NEDD9 NEGR1 NEK5 NIN NRBF2 NUDT6 OGFRL1 P2RY1 PAPSS1 PARD3B PARK7 PCDH9 PCSK1N PCSK6 PDGFRA PDK3 PDLIM1 PECAM1 PIEZO2 PIK3C2B PITPNM2 PLA2G4A PLCB1 PLEKHA2 PLOD2 PMEPA1 PNPLA3 PORCN PPARG PPIB PPM1L PRKD1 PRKG2 PRR5 PSD3 PSMB3 PTCH2 PTGER4 PTH1R PTPRA PTPRD PTPRS PYCR3 RAB5A RAB5C RALGPS2 RANBP3 RAPGEF5 RASAL2 RASL11B REX1BD RFX3 RGMA RHOBTB3 RIPOR3 RNF115 RNF217 ROBO2 ROR1 RPP30 RPS6KA5 RUNX1 SAMD12 SAMD8 SAT1 SCARB1 SCPEP1 SDHD SEMA3E SEMA5A SEMA6A SERPINF1 SFRP1 SGF29 SH3PXD2B SHISA4 SHMT1 SIPA1L1 SIRAL1 SKIL SLBP SLC16A12 SLC25A21 SLC41A2 SLC44A1 SLC5A10 SLC9A9 SMAD1 SMOC1 SNTB1 SOCS5 SORCS1 SORL1 SPAG16 SRGAP1 SRI SRPK2 ST3GAL3 STAM STAT3 STIM1 STON2 SWI5 SYNE3 SYNJ2 TASP1 TBC1D10A TBC1D2B TBC1D31 TFPI TFPI2 TGFBR1 THBS4 THSD7A TIPE3 TLK1 TMEM126A TMEM165 TMEM236 TMEM71 TNIK TOP3A TPM3 TPRG1L TRABD2B TRPS1 TSC22D2 TTC21B TUBA1B UBE3C UBTD1 UST VAMP5 VEGFD VIT VMP1 VPS13D WDFY2 WDR83OS WIPI1 WSCD2 WWOX WWTR1 XG XPNPEP1 YAP1 ZDHHC5 ZMAT3 ZMYM5 ZNF697 ZNF831
Column: mmc2.xls-Supplemental_Table_6-Gene

Paper: PMC13677186
